Gene lists read by software from the paper's tables and supplementary files (Rummagene). Names were converted to human gene symbols, whatever the organism studied; row order is not kept.

Genes (17): ASPM, CDC20, CDK1, CDKN3, CENPF, HMGB2, HPRT1, MCM2, NEIL3, PCNA, PIF1, POLE2, RAN, TK1, TOP2A, TUBA1A, UHRF1
Column: 41388_2020_1389_MOESM2_ESM.xlsx-Supplementary_Table_1-Proliferation
Caption: Using the mRNA expression values of genes in the MYC activity signature (see Fig. **1**)  Supplementary Table 1

Genes (53): ADSL, ADSS2, AKAP10, BAG1, CD164, CDC123, CDK4, CSTF3, CYCS, CYP2B6, DEPDC1, DHX15, DNAJC2, EIF3B, EIF4G1, ENO1, ETNK1, FBL, FBXO45, GLS, GMPS, GNL3, GSPT1, HMGB1, HSP90B1, HSPA9, IMPDH2, MFSD8, MNAT1, MTREX, NOLC1, NOP2, NOP56, NPM1, NPM3, NSD2, PHB2, POLD2, PSME3, PUF60, ROCK1, SCARB1, SLC38A2, SNW1, SRP72, SRPK1, ST13, TFAM, THOP1, TRAP1, TUBA1A, UCK2, UNG
Column: 41388_2020_1389_MOESM2_ESM.xlsx-Supplementary_Table_1-MYC_Activity
Caption: Using the mRNA expression values of genes in the MYC activity signature (see Fig. **1**)  Supplementary Table 1

Genes (539): AARS1, ABCE1, ABCF1, ABCF2, ABLIM1, ACSM3, ADA, ADCY3, ADORA2B, ADSL, ADSS2, AEN, AFG3L2, AGPAT5, AIMP2, AIRIM, AJUBA, AK2, ALDH18A1, ALDH1B1, ALG3, ALKBH2, ANAPC1, ANGEL1, ANTKMT, AP3M2, APEX1, ARMC6, ASNS, ASNSD1, ASS1, ATAD3A, ATAD3B, ATF3, ATF4, ATRIP, BCS1L, BID, BOD1, BOLA2, BOP1, BRI3BP, BRIX1, BYSL, BZW2, C9orf40, CAD, CARS1, CCDC51, CCDC85B, CCDC86, CCT6A, CD320, CDC25A, CDCA4, CDCA7, CDT1, CEBPB, CEBPG, CHAC1, CHCHD4, CHEK1, CHEK2, CHRNA5, CIART, CISD1, CKS1B, CLBA1, CLNS1A, CMSS1, CMTM7, COA4, COA7, COLGALT1, COMTD1, COQ8A, CPNE1, CSTF3, CTPS1, CTRL, CTU2, CYB5D1, CYCS, CYP2J2, DCAF4, DCTPP1, DDIAS, DDIT3, DDIT4, DDX10, DDX18, DDX21, DDX31, DFFB, DHCR7, DHODH, DHX33, DHX37, DIMT1, DKC1, DLL3, DMAC1, DNAAF5, DNAJA3, DNMT1, DPH2, DUS3L, DUSP2, DUSP23, E2F2, E2F5, EARS2, EBNA1BP2, ECE2, EEF1B2, EEF1E1, EEF2KMT, EFHD2, EIF3B, EIF4EBP1, ELP2, ENTR1, EPOP, EPRS1, ESYT1, EXO1, EXOSC2, EXOSC4, EXOSC5, EXOSC7, F12, FAH, FAM131A, FAM216A, FAM86B1, FAM89A, FANCE, FASTKD1, FASTKD4, FBL, FEM1A, FEN1, FERMT1, FLAD1, FRAT2, G3BP1, GAL, GAR1, GART, GEMIN4, GEMIN5, GEMIN6, GFOD1, GINS3, GLS, GNL3, GPATCH4, GPD1L, GPHN, GPM6B, GPT2, GRPEL1, GTF2F2, GTF3A, GTPBP3, GTPBP4, HAGHL, HAUS7, HBQ1, HDHD5, HEATR1, HK2, HMBS, HSPA9, HSPBAP1, HSPE1, HSPH1, IARS1, IDH3A, IL17RB, IMP3, IMP4, IMPDH1, IMPDH2, INO80, IPO4, IPO5, IPO7, ISG20L2, ISOC2, ITPA, JAG2, JDP2, JPH1, JPT1, KICS2, KLF11, KLHL21, LAD1, LARP1, LARS1, LCMT2, LDHA, LGI2, LLPH, LMNB2, LPAR2, LRP8, LRPPRC, LRRC20, LRRC8D, LSG1, LSM10, LTBP3, LTV1, LYAR, M6PR, MAD2L1, MAK16, MAL2, MARCHF2, MAT2A, MCM10, MCM3, MCM4, MCM5, MCM6, MCM7, MCOLN2, MCRIP2, METTL1, MIMS1, MIOS, MIX23, MKKS, MMACHC, MNT, MOCOS, MPZL2, MRPL12, MRPL17, MRPL36, MRPS12, MRPS17, MRPS23, MRPS30, MRPS34, MRPS9, MRTO4, MT1G, MT1X, MTAP, MTERF3, MTHFD1L, MTHFD2, MYBBP1A, NABP1, NAT10, NCLN, NCOA7, NCR3LG1, NDC1, NDUFAF2, NDUFAF4, NEIL2, NEMP1, NIFK, NINJ1, NIP7, NKD2, NLN, NOAZFP, NOL6, NOLC1, NOP14, NOP16, NOP2, NOP56, NOPCHAP1, NPM3, NPRL2, NPRL3, NR2C2AP, NT5C3A, NT5DC3, NT5M, NTHL1, NUCLEOLIN, NUFIP1, NUP35, NUP37, NXT1, OAF, OGFOD1, OSER1, OTUD4, P2RY11, PA2G4, PABPC1L, PAICS, PAM, PARVB, PASK, PAXIP1, PCK2, PDCD2L, PDSS1, PDXP, PELP1, PER2, PER3, PFKFB3, PFKP, PGAM5, PHB1, PIGW, PIM2, PINX1, PITPNB, PLOD3, PMM2, PNO1, PODXL, PODXL2, POGK, POLE3, POLG2, POLR1B, POLR1C, POLR1E, POLR1G, POLR2I, POLR3G, POLR3K, POLRMT, PPAN, PPAT, PPM1F, PPRC1, PRELID3A, PRIM1, PRMT1, PRMT2IP, PRMT3, PRMT5, PRNP, PRR7, PSAT1, PSMB10, PSMG1, PSPH, PTDSS1, PTRH1, PTRH2, PUM3, PUS1, PUS7, PWP1, PYCR1, QSOX2, QTRT2, RAB3IL1, RABEPK, RAD51C, RALGDS, RAP1GAP2, RARA, RASL11B, RBBP8, RCC1, RCC2, RCL1, RCN3, RDH13, REXO2, REXO4, RFC3, RFC4, RHBDD1, RHBDF2, RIOK1, RITA1, RMI2, RORC, RPF2, RPIA, RPL22L1, RPL29, RPL6, RPP40, RPRML, RPS7, RPUSD1, RPUSD2, RRP1, RRP12, RRP15, RRP1B, RRP7A, RRP9, RRS1, RSL1D1, RSL24D1, RUVBL1, RXYLT1, SCARB1, SCO2, SDAD1, SDHAF3, SEH1L, SERBP1, SF3A3, SFXN4, SIAH2, SIGMAR1, SINHCAF, SLBP, SLC12A9, SLC18B1, SLC19A1, SLC1A3, SLC1A5, SLC20A1, SLC25A10, SLC25A15, SLC25A19, SLC25A26, SLC29A1, SLC29A2, SLC35F2, SLC39A14, SLC3A2, SLC46A1, SLC5A6, SLC6A9, SLC7A1, SLC7A2, SMAGP, SMPDL3B, SNAPC4, SNRPF, SNU13, SOX8, SRM, SRRD, SRSF2, STAMBPL1, STARD7, STC2, STEAP3, SUPV3L1, SURF6, TAGLN2, TAP2, TEAD4, TEX10, TFAM, TFAP4, TFB2M, TFRC, THADA, THAP11, THAP4, THEM6, THNSL1, TIGD5, TIMCC, TIMM10, TIMM44, TLCD1, TLCD3A, TMEM109, TMEM123, TMEM177, TMEM185B, TMEM243, TMEM43, TMEM52, TMEM97, TNFRSF10A, TNFRSF21, TOMM40, TOP1MT, TOR3A, TP53, TP53RK, TRAP1, TRIB3, TRIM47, TRIM61, TRMT1, TRMT61A, TSEN2, TTC27, TTF2, TTYH2, TXNRD1, TYSND1, UBE2G2, UBIAD1, UBL4A, UCK2, UFSP1, UNG, URB2, USP36, UTP14A, UTP4, VGF, WDR12, WDR36, WDR4, WDR43, WDR46, WDR74, WNT10B, XPO5, XPOT, YARS1, YBX3, YDJC, ZCCHC7, ZDHHC8, ZFAND1, ZMAT3, ZNF195, ZNF232, ZNF239, ZNF263, ZNF296, ZNF485, ZNF511, ZNF593, ZNF598, ZNF616, ZNF696, ZNHIT6, ZNRD2, ZP3
Column: 41388_2020_1389_MOESM2_ESM.xlsx-Supplementary_Table_1-Prostate-Specific_MYC_Overexpression
Caption: Using the mRNA expression values of genes in the MYC activity signature (see Fig. **1**)  Supplementary Table 1

Genes (247): ABCC1, ABCC4, ABCG1, ABHD10, ABHD2, ABLIM1, ACACA, ACSL3, ACTR3, ADAM7, ADM, ADPGK, ADPRM, AKAP1, ALDH1A3, ARG2, ARID1A, ASXL2, ATAD2, ATP1B1, ATXN1, BICD2, BTAF1, BTG1, C1orf116, CAMKK2, CARMIL1, CDC14B, CDC25A, CDC6, CDR2L, CEBPD, CENPN, CERS6, CHKA, CLGN, COBLL1, CTBP1, CYB561, DDX17, DEGS1, DENND2B, DHCR24, DNM1L, DOLK, DTL, EAF2, EFCAB14, EIF4A3, ELL2, ELOVL5, ENC1, ENDOD1, EPN2, EXPH5, FDFT1, FECH, FEN1, FKBP5, FSTL1, FZD3, FZD5, GALE, GCFC2, GDF15, GEMIN4, GLG1, GNMT, GOLGA1, GOLGA8G, GOT1, GRB10, GREB1, GTPBP2, H2BC21, H3C6, HLA-DMA, HMGCR, HNRNPC, HOMER2, HOXC13, IDH1, IDI1, IFT57, IL1RN, IMPA2, INSIG1, INTS8, IQGAP2, IRAK1, IRS2, JARID2, KCNN2, KDM5B, KLK2, KLK3, LAMC1, LDLR, LIMCH1, LRRC8D, LSS, LTN1, MACIR, MAFB, MALT1, MAN1A1, MAP3K13, MAPK1IP1L, MAPKAPK2, MCCC2, MCM3, MCM4, MCM5, MEMO1, MICAL1, MPHOSPH9, MPZL1, MRPS18A, MTMR11, MYCBP2, MYNN, NASP, NAT1, NBR1, NCAPD3, NCOA1, NDRG1, NEDD4L, NET1, NFAT5, NFKB1, NFKBIA, NKX3-1, NR2F6, NSDHL, NUCKS1, OCLN, ODC1, OGT, ORC5, ORM1, ORM2, OSBPL8, OTULINL, PAK2, PATZ1, PAWR, PCGF2, PCNX2, PDE9A, PDHX, PDIA5, PDS5B, PEX10, PHF21A, PIK3CD, PLEKHB2, PLPP1, PMAIP1, PMEPA1, PMM2, PMS2, PNMA1, POLR3E, PPFIBP2, PPP1CB, PPP2R2A, PRIM2, PRKCH, PRR15L, PSMA6, PTPRM, PURA, RAB3B, RAB4A, RAP1B, RDX, RFC3, RIPOR2, SAT1, SC5D, SDC4, SEMA3C, SEMA6A, SESN1, SGPL1, SHROOM2, SLC19A2, SLC25A37, SLC29A2, SLC35F2, SLC37A4, SLC39A6, SMAD1, SMPD4, SNRK, SORD, SOS2, SOX4, SPDEF, ST3GAL1, STAT3, STK39, STRAP, STX3, SYNJ1, TACC1, TAOK3, TARP, TBC1D1, TELO2, TEX2, THBS1, THUMPD1, TLE1, TMEM109, TMEM164, TMPRSS2, TMT1A, TNFAIP8, TNFRSF10B, TNRC6B, TOP1, TPD52, TPRKB, TRIM38, TSC22D3, TULP4, TXNIP, UAP1, UBE2J1, UGT2B15, USP11, VGLL4, VMP1, VPS8, WDFY3, WDR26, WDR59, WWC1, ZBTB10, ZBTB16, ZBTB43, ZC3HAV1, ZFAND5, ZMIZ1, ZNF337
Column: 41388_2020_1389_MOESM2_ESM.xlsx-Supplementary_Table_1-AR_Activity
Caption: Using the mRNA expression values of genes in the MYC activity signature (see Fig. **1**)  Supplementary Table 1

Paper: PMC7441006
